Paper: PMC6402576
Source: Rummagene, which extracts columns of genes from supplementary tables. Genes are given as human symbols even where the study used another organism, and not in the table's order.

Column: NIHMS1512664-supplement-Sup_Table_5.xlsx-whole_genelist_SAFARI-SFARI_gene_list
Caption: for disease-related risk factors in each module based on a set of 859 genes (**Supplementary Table 5**)
Genes (855): ABAT, ABCA10, ABCA7, ACE, ACHE, ACTN4, ACY1, ADA, ADAMTS18, ADARB1, ADCY5, ADK, ADNP, ADORA2A, ADORA3, ADRB2, ADSL, AFF2, AFF4, AGAP1, AGBL4, AGMO, AGTR2, AHDC1, AHI1, AKAP9, ALDH1A3, ALDH5A1, ALG6, ALOX5AP, AMPD1, AMT, ANK2, ANK3, ANKRD11, ANKS1B, ANXA1, AP1S2, APBA2, APC, APH1A, APP, AR, ARHGAP11B, ARHGAP15, ARHGAP24, ARHGAP32, ARHGAP33, ARHGEF9, ARID1B, ARNT2, ARX, ASH1L, ASMT, ASS1, ASTN2, ASXL3, ATG7, ATP10A, ATP1A3, ATP2B2, ATP8A1, ATRNL1, ATRX, ATXN7, AUTS2, AVP, AVPR1A, BAIAP2, BBS4, BCAS1, BCKDK, BCL11A, BCL2, BDNF, BICDL1, BIN1, BIRC6, BRAF, BRCA2, BRINP1, BTAF1, C12orf57, C4B, CA6, CACNA1A, CACNA1B, CACNA1C, CACNA1D, CACNA1E, CACNA1F, CACNA1G, CACNA1H, CACNA1I, CACNA2D3, CACNB2, CADM1, CADM2, CADPS2, CAMK4, CAMSAP2, CAMTA1, CAPN12, CAPRIN1, CBS, CC2D1A, CCDC88C, CCDC91, CCT4, CD38, CD44, CD99L2, CDC42BPB, CDH10, CDH11, CDH22, CDH8, CDH9, CDKL5, CDKN1B, CECR2, CELF4, CELF6, CEP290, CEP41, CGNL1, CHD2, CHD7, CHD8, CHKB, CHRM3, CHRNA7, CHRNB3, CHST5, CIB2, CIBAR2, CIMAP1D, CLN8, CLSTN3, CLTCL1, CMIP, CNR1, CNR2, CNTN3, CNTN4, CNTN5, CNTN6, CNTNAP2, CNTNAP3, CNTNAP4, CNTNAP5, COP1, CREBBP, CRHR2, CSMD1, CSNK1D, CTCF, CTNNA3, CTNNB1, CTNND2, CTTNBP2, CUL3, CUL7, CUX1, CX3CR1, CXCR3, CYFIP1, CYLC2, CYP11B1, DAB1, DAGLA, DAPK1, DAPP1, DCTN5, DCUN1D1, DCX, DDC, DDX11, DDX3X, DDX53, DEAF1, DENR, DEPDC5, DGKK, DGKZ, DHCR7, DIAPH3, DIP2A, DIPK2A, DISC1, DIXDC1, DLG1, DLG4, DLGAP1, DLGAP2, DLGAP3, DLX1, DLX2, DLX6, DMD, DMPK, DMXL2, DNAH10, DNAJC19, DNER, DNM1L, DNMT3A, DOCK1, DOCK10, DOCK4, DOCK8, DOLK, DPP10, DPP4, DPP6, DPYD, DRD1, DRD2, DRD3, DSCAM, DST, DUSP15, DUSP22, DVL1, DVL3, DYDC1, DYDC2, DYRK1A, EEF1A2, EFR3A, EGR2, EHMT1, EIF3G, EIF4E, EIF4EBP2, ELAVL2, ELAVL3, ELP4, EML1, EMSY, EN2, EP300, EP400, EPC2, EPHA6, EPHB2, EPHB6, EPS8, ERBB4, ERBIN, ERG, ERMN, ESR1, ESR2, ESRRB, ETFB, EXOC3, EXOC5, EXOC6, EXOC6B, EXT1, F13A1, FABP3, FABP5, FABP7, FAM135B, FAN1, FAT1, FBN1, FBXO15, FBXO33, FBXO40, FER, FEZF2, FGA, FGD1, FGFBP3, FHIT, FLT1, FMR1, FOLH1, FOXG1, FOXP1, FOXP2, FRK, FRMPD4, GABRA1, GABRA3, GABRA4, GABRA5, GABRB1, GABRB3, GABRQ, GAD1, GADD45B, GALNT13, GALNT14, GAN, GAP43, GAS2, GATM, GDA, GIGYF1, GIGYF2, GLIS1, GLO1, GLRA2, GNA14, GNAS, GNB1L, GOLM2, GPC4, GPC6, GPD2, GPHN, GPR139, GPR37, GPR85, GPX1, GRID1, GRID2, GRID2IP, GRIK2, GRIK3, GRIK4, GRIK5, GRIN1, GRIN2A, GRIN2B, GRIP1, GRM1, GRM4, GRM5, GRM7, GRM8, GRPR, GSK3B, GSN, GSTM1, GTF2I, GUCY1A2, HCFC1, HCN1, HDAC3, HDAC4, HDAC6, HECW2, HEPACAM, HERC2, HLA-A, HLA-B, HLA-DRB1, HMGN1, HNRNPH2, HOMER1, HOXA1, HOXB1, HRAS, HS3ST5, HSD11B1, HTR1B, HTR2A, HTR3A, HTR3C, HTR7, HUWE1, HYDIN, ICA1, IFNG, IFNGR1, IL16, IL17A, IL1R2, IL1RAPL1, IL1RAPL2, IL6, ILF2, IMMP2L, INPP1, INTS6, IQSEC2, IRF2BPL, ITGA4, ITGB3, ITGB7, JAKMIP1, JARID2, JMJD1C, KANK1, KAT2B, KAT6A, KATNAL2, KCND2, KCNJ10, KCNJ12, KCNJ15, KCNJ2, KCNMA1, KCNQ2, KCNQ3, KCNT1, KCTD13, KDM4B, KDM5B, KDM5C, KDM6B, KHDRBS2, KHDRBS3, KIAA1586, KIF13B, KIF5C, KIRREL3, KIT, KLC2, KMO, KMT2A, KMT2C, KMT2E, KMT5B, KPTN, KRR1, LAMA1, LAMB1, LAMC3, LEP, LIN7B, LMX1B, LPL, LRBA, LRFN5, LRP2, LRP2BP, LRPPRC, LRRC1, LRRC7, LZTR1, LZTS2, MACROD2, MAGED1, MAGEL2, MAL, MAOA, MAOB, MAP2, MAPK1, MAPK12, MAPK3, MAPK8IP2, MARK1, MBD1, MBD3, MBD4, MBD5, MBD6, MBOAT7, MC4R, MCC, MCM4, MCPH1, MDGA2, MECP2, MED12, MED13L, MEF2C, MET, MFRP, MIB1, MNT, MOCOS, MRTFB, MSN, MSR1, MTF1, MTHFR, MTOR, MTR, MTX2, MYH4, MYO16, MYO1A, MYO9B, MYOZ1, MYT1L, NAA15, NAALADL2, NAV2, NBEA, NCKAP1, NCKAP5, NCKAP5L, NCOR1, NDUFA5, NEFL, NELL1, NEO1, NEXMIF, NF1, NFIA, NFIX, NINL, NIPA1, NIPA2, NIPBL, NLGN1, NLGN2, NLGN3, NLGN4X, NLGN4Y, NOS1, NOS1AP, NOS2, NPAS2, NR2F1, NR3C2, NRCAM, NRG1, NRP2, NRXN1, NRXN2, NRXN3, NSD1, NSMCE3, NTNG1, NTRK1, NTRK3, NUAK1, NUP133, NXPH1, OCRL, OGT, OPHN1, OPRM1, OR1C1, OR2M4, OR2T10, OR52M1, OTX1, OXT, OXTR, P2RX4, P2RX5, P4HA2, PACS1, PAFAH1B1, PAH, PARD3B, PATJ, PAX5, PAX6, PCCA, PCCB, PCDH10, PCDH15, PCDH19, PCDH8, PCDH9, PCDHA1, PCDHA10, PCDHA11, PCDHA12, PCDHA13, PCDHA2, PCDHA3, PCDHA4, PCDHA5, PCDHA6, PCDHA7, PCDHA8, PCDHA9, PCDHAC1, PCDHAC2, PCDHGA11, PDE1C, PDE4A, PDE4B, PDZD4, PECR, PER1, PEX7, PGLYRP2, PHF2, PHF8, PHIP, PHRF1, PIK3CG, PIK3R2, PINX1, PITX1, PLAUR, PLCB1, PLCD1, PLN, PLXNA4, POGZ, POMGNT1, PON1, POT1, POU3F2, PPFIA1, PPP1R1B, PPP1R3F, PPP2R1B, PPP2R5D, PREX1, PRICKLE1, PRICKLE2, PRKCB, PRKD1, PRKDC, PRKN, PRODH, PRSS38, PRUNE2, PSD3, PSMD10, PTBP2, PTCHD1, PTEN, PTGER3, PTGS2, PTK7, PTPN11, PTPRB, PTPRC, PTPRT, PVALB, PXDN, PYHIN1, RAB11FIP5, RAB19, RAB2A, RAB39B, RAB43, RAI1, RANBP17, RAPGEF4, RASD1, RASSF5, RB1CC1, RBFOX1, RBM27, RBM8A, RBMS3, REEP3, RELN, RERE, RGS7, RHOXF1, RIMS1, RIMS3, RIT2, RLIM, RNF135, RNPS1, ROBO1, ROBO2, RORA, RPL10, RPP25, RPS6KA2, RPS6KA3, SAE1, SATB2, SBF1, SCFD2, SCN1A, SCN2A, SCN4A, SCN5A, SCN7A, SCN8A, SDC2, SDK1, SEMA5A, SERPINE1, SETBP1, SETD2, SETD5, SETDB1, SETDB2, SEZ6L2, SGSH, SGSM3, SH3KBP1, SHANK1, SHANK2, SHANK3, SHOX, SIK1, SIN3A, SLC12A5, SLC16A3, SLC16A7, SLC1A1, SLC1A2, SLC22A15, SLC22A9, SLC24A2, SLC25A12, SLC25A14, SLC25A24, SLC25A27, SLC27A4, SLC29A4, SLC30A3, SLC30A5, SLC33A1, SLC35A3, SLC38A10, SLC39A11, SLC4A10, SLC6A1, SLC6A3, SLC6A4, SLC6A8, SLC7A3, SLC9A6, SLC9A9, SLCO1B3, SLIT3, SLITRK5, SMARCA2, SMARCC2, SMG6, SNAP25, SND1, SNRPN, SNTG2, SNX14, SNX19, SOD1, SOX5, SPARCL1, SPAST, SRD5A2, SRRM4, ST7, ST8SIA2, STAT1, STK39, STX1A, STXBP1, STXBP5, STYK1, SUCLG2, SYAP1, SYN1, SYN2, SYN3, SYNE1, SYNGAP1, SYT17, SYT3, TAF1, TAF1C, TAF1L, TBC1D31, TBC1D5, TBC1D7, TBL1X, TBL1XR1, TBR1, TBX1, TCF20, TCF4, TCF7L2, TDO2, TERB2, TERF2, TERT, TET2, TGM3, TH, THAP8, THBS1, THRA, TLK2, TM4SF20, TMEM231, TMLHE, TNIP2, TNN, TNRC6B, TOMM20, TOP1, TOP3B, TPH2, TPO, TRIM33, TRIO, TRIP12, TRPC6, TRPM1, TSC1, TSC2, TSHZ3, TSN, TSPAN7, TSPOAP1, TTI2, TTN, TUBGCP5, TYR, UBA6, UBE2H, UBE3A, UBE3B, UBE3C, UBL7, UBR5, UBR7, UCN3, UPB1, UPF2, UPF3B, USP45, USP7, USP9Y, UTRN, VASH1, VIL1, VIP, VLDLR, VPS13B, VSIG4, WAC, WDFY3, WDR93, WNK3, WNT1, WNT2, WWOX, XIRP1, XPC, XPO1, YEATS2, YTHDC2, YWHAE, ZBTB16, ZBTB20, ZMYND11, ZNF18, ZNF292, ZNF385B, ZNF407, ZNF462, ZNF517, ZNF559, ZNF713, ZNF774, ZNF8, ZNF804A, ZNF827, ZSWIM5, ZWILCH

Column: NIHMS1512664-supplement-Sup_Table_8.xlsx-TM1_ASD_NSCvsD4_UP-upregulated_TM1_genes_ASD_NSCvsD4_FDR_adjusted_P_0_05
Caption: upregulation of twice as many TM1 genes within the first four days of differentiation (**Supplementary Table 8**)
Genes (70): ADRA2A, AHNAK2, AMOTL2, ANK1, ATCAY, BHLHE23, BICDL1, CACNA1B, CALB2, CBFA2T2, CBFA2T3, CELF3, CFAP126, CFAP90, CHRNB4, CNTN2, CPLX2, DRAXIN, EYA2, FAM78B, FNDC5, FOXD3, FXYD7, GALNT14, GDAP1L1, GRM2, HCRT, HECW1, HS3ST2, INSM1, KEL, KLHL35, LZTS1, MASP1, MDGA1, MYT1, NEUROG1, NHLH1, NTRK1, NTSR1, NUMBL, NXPH4, OLFM1, P2RX3, PDE2A, RAB6B, RAP1GAP2, RDH12, RUNDC3A, SCRT1, SCRT2, SEZ6, SEZ6L2, SHD, SLC6A3, SMPD3, SPNS2, SPON2, SSTR2, ST8SIA5, SUSD6, SVOP, SYT17, SYT7, TLE1, TLE2, TMEM163, TP53INP2, UBE2QL1, XKR7

Column: NIHMS1512664-supplement-Sup_Table_8.xlsx-TM1_control_NSCvsD4_UP-upregulated_TM1_genes_control_NSCvsD4_FDR_adjusted_P_0_05
Caption: upregulation of twice as many TM1 genes within the first four days of differentiation (**Supplementary Table 8**)
Genes (32): CACNA1B, CALB2, CBFA2T2, CFAP126, CHAT, CPLX2, ENTREP1, EYA2, FBXO2, FGFR3, H2BC21, INSM1, KLHL35, LHX5, MYT1, NEUROG1, NHLH1, NSG2, OLFM2, P2RX3, PODN, RPH3A, SCRT1, SECTM1, SHD, SLIT3, SMPD3, SSTR2, SUSD6, TMEM130, TP53INP2, UBE2QL1

Column: NIHMS1512664-supplement-Sup_Table_9.xlsx-corPearson_to_NSC_stage-Unnamed_0
Caption: genes lacked significant negative GS values in ASD NSCs (Extended Data Fig. 7c and **Supplementary Table 9**)
Genes (183): ABCA3, ACAP3, ADAP1, ADGRG1, AJM1, APC2, APLP1, ARL8A, ASIC4, ASTN2, ATP1A3, ATP2B2, ATP2B3, ATP6V1G2, BCL9L, BEX2, BLCAP, BMERB1, BRSK1, BSN, C1QL1, C2CD2L, CACNA1H, CACNB1, CADM3, CAMK2A, CBLN1, CCDC184, CDH22, CDK20, CDK5R2, CELF6, CELSR3, CHGA, CHRNA4, CLEC2L, CLSTN3, CRMP1, CRTC1, CSDC2, CTIF, DENND6B, DGKQ, DISP3, DLG4, DMTN, DNAJB5, DRAXIN, DTX1, DUSP8, ECEL1, EEF1A2, ELFN2, EPHA10, ETFB, EXTL1, FAAH, FAIM2, FBLL1, FBXO2, FBXO44, FLYWCH1, GAB2, GABARAPL1, GALNT9, GATA3, GDPD5, GMIP, GNG3, GPC2, GPR173, GPSM1, GRAMD1A, GRIN1, GRIN2D, H2BC21, HCN2, HDAC5, HID1, HIP1R, HPCAL1, INSYN1, IQSEC3, ISLR2, JUND, KCNAB2, KCNH2, KCNH3, KCNJ9, KCNK3, KCNT1, KCTD13, KIF1A, KIF21B, KIF3C, L1CAM, LGI3, LHFPL4, LIN7B, LINGO1, LRFN4, LZTS3, MAP3K10, MAPK8IP1, MAPK8IP2, MAPRE3, MAPT, MARCHF4, MAST1, MMP17, MMP24, MROH1, MTSS2, NACAD, NATD1, NOVA2, NSG2, NYAP1, PALM, PDZD4, PHF21B, PIK3CD, PINK1, PLPPR2, PLPPR3, PLXNA3, PPFIA3, PPP2R2C, PRRT4, PTPRN, RALGDS, RAP1GAP, RAP1GAP2, RASD2, RELN, REM2, RIMS3, RNF112, RTN1, RTP5, RUSC2, SCAMP5, SHANK1, SHC2, SHISA7, SLC12A5, SLC22A17, SLC37A1, SLC45A1, SLC8A2, SLIT1, SMIM29, SPINT2, SPNS2, SPRYD3, SPTBN4, SRCIN1, SRRM3, STMN4, STX1A, STX1B, SYP, SYT3, SYT5, THBS3, TLCD3B, TMCC2, TMEM229B, TMEM25, TMEM266, TMEM59L, TMEM63C, TOM1L2, TRIM46, TTC9B, TUBB3, TUBB4A, USP20, VPS37D, XKR7, ZCCHC12, ZFYVE1, ZSCAN18
